Paper: PMC3531603
Gene lists read by software from the paper's tables and supplementary files (Rummagene). Names were converted to human gene symbols, whatever the organism studied; row order is not kept.

Column: emmm0004-1276.nxml--Genes
Caption: et al, 2010b, followed by real-time PCR-(RT-PCR)-based validation in a second group of samples (**Table 1**)  Gene expression profiles of various inflammasome-related components in NPCNOD-like receptorsCIITANAIPNOD1NOD2NLRC3NLRC4NLRC5NLRP1NLRP2NLRP3NLRP4NLRP5NLRP6NLRP7NLRP8NLRP9NLRP10NLRP11NLRP12NLRP13NLRP14NLRX1DNA receptorAIM2RNA receptorsRIG-IMDA5LGP2ATP receptorsP2RX4P2RX7Pannexin 1Core componentsASCCaspase1Substrate cytokinesIL-1βIL-18
Genes (29): NLRP10 NLRP14 NLRP11 P2RX7 NOD2 NLRP6 NLRC4 CIITA IL18 AIM2 NLRP8 NLRP1 IFIH1 NLRP2 NLRP7 NLRC5 RIGI NAIP NLRX1 DHX58 NLRP9 P2RX4 NLRP13 NLRP4 NLRP3 NOD1 NLRP5 NLRP12 NLRC3
